Paper: PMC12480577 (part 3 of 7)
Gene lists read by software from the paper's tables and supplementary files (Rummagene). Names were converted to human gene symbols, whatever the organism studied; row order is not kept.

Column: 41598_2025_18678_MOESM6_ESM.xlsx-Main-_3C_all_DEGs-Unnamed_4
Genes (1882): MAMDC2, LAMA5, CSGALNACT1, KLHDC8B, ZNF224, SLC33A2, PRICKLE2, FAM156B, PTGDS, PLP1, ZNF844, GPRASP1, CDKN1C, GUSB, DUSP15, TTC39C, PINK1, SESN3, SLC6A15, FAM149A, SLC25A27, ARHGEF17, PIWIL2, SCARF2, SHMT2, ZNF688, CAMK2D, PTGER3, COL14A1, PLEKHG4, PLEKHA2, LAMA2, ZNF717, CFD, TEC, NOTCH2NLR, CUL7, SLC22A17, PPARG, PDE2A, GPRIN3, SPATA18, PDZK1, GYS2, TRPM4, KCTD4, MSX1, MTSS1, PCDHB6, XAF1, TAFA2, PSMB8, HOXC9, MYLK4, PRRX2, PSAT1, RGCC, PCSK6, OSBP2, PTGER1, SEC31B, SIX1, ANGPTL2, ACOX2, HSPB2, LRATD1, SIM2, DCUN1D2, CD248, GPNMB, KIAA0825, LETMD1, PPIL6, SPON1, APOBEC3G, ZNF577, GREM1, DYNC2LI1, DEPDC7, PHACTR3, MYO18A, PLVAP, ECM2, GYPC, MYSM1, PCDH12, CELSR3, S100P, CNR1, DENND4C, SLC2A11, PTPRM, KDM4C, PPP1R3G, NRP1, TMEM232, NHS, MRM1, PGAM2, ADAMTS8, ACACB, CSPG4, AURKC, ZSCAN30, CDKN2B, MFAP3L, GPR146, THRA, NPIPA5, CRMP1, WNT5A, NPB, ADRA2A, STEAP2, ACKR4, RHBDL1, HABP4, FAM89A, APBB3, GPR39, BTN3A2, FOXO3, ETV1, NAALADL2, ITGA7, RIPOR3, DOCK5, RAET1G, LRRC73, SPIN3, CEP350, NBPF26, KCNQ3, ARMH1, HHIPL1, LOXL1, FZD2, CLDN5, SNED1, NIPAL2, EDA2R, WNT5B, ZNF449, TRIM7, NPFF, CAT, NRN1, DHX58, NXPH3, GYPE, ANK2, CDC42EP3, DACT1, PLA2G6, KIF27, IL36R, MTSS2, ZNF91, PCDH18, NBPF12, SLC24A1, HEPH, ACTA2, CBS, TBCK, GDF5, KCNAB2, RUNX2, SOD3, GLIPR1L2, NPIPA9, NFKBIL1, SBF2, PRPF40B, AEBP1, GXYLT2, ZNF287, SNTB1, MAPT, PPM1M, CDKL1, KAT2B, ACOT1, RGN, PYGL, KCNK15, NFIX, PTPRG, NUDT6, ANO8, TAS1R1, IGFBP6, HSPB6, NPIPA7, DNALI1, APOL6, GNAZ, GCHFR, TCF15, SPON2, COQ8A, ZNF219, RNF125, ZNF358, PWWP2B, CSDC2, CATSPERT, CSF1R, SSPN, TBC1D17, ZFP37, SREBF2, COL4A6, ODAD4, TMEM42, MASP1, SPIRE2, H2AC25, CD34, SLC15A3, NPIPA3, CRYBG1, IGSF22, TRIB2, ASH1L, ZNF578, SLC44A1, IL13RA2, TBX19, ANKDD1A, ADRA1B, ITGB4, LAYN, MFAP2, CSAD, HSD11B1L, OSBPL6, SVEP1, COLGALT2, CEBPD, NRL, TYMP, GSTM1, WSCD1, HERC3, EFHD1, FBLL1, GPR155, TSLP, CACNB1, IFIT3, RNF150, SLC3A2, TLDC2, LOXL4, SACK1H, HSPA12B, FNDC10, LYVE1, KCNAB3, PLAC9, TOX2, ZNF446, INSC, MEIS3, ENO3, PNRC1, CH25H, NTM, GLYATL2, PCSK4, FAM156A, GSTM4, MKNK2, IRAK3, LAMB2, PGPEP1, CFH, HS3ST1, SYT7, B3GALT2, TMEM198, ID4, RBPJ, CFP, ABCA8, NR2F1, CACNA2D4, SYNE1, MINDY4, VIT, DEPTOR, A1BG, HLA-C, PLEKHO2, C14orf132, NBPF3, GRIA3, ADGRL1, CITED4, PLXDC1, COL23A1, SCG2, PACRG, CAB39L, DBP, SYNGAP1, ARHGAP27, ZNF883, KCND1, TNFRSF19, XYLT1, NBL1, PCDHGA12, KCNE4, LIPA, ARHGEF6, VSIR, TP53TG3D, FBLN5, C2orf81, EVA1B, OSR2, ZCWPW1, CHD2, GLUD2, IDUA, DIPK1A, LGALS3, NPR1, NHERF2, SCNN1D, SERP2, HES7, SLC9A7, PCBP3, SAMHD1, SHROOM3, C10orf105, WDFY2, STKLD1, EIF4EBP3, AVPI1, AFAP1L2, ADGRB2, SLC1A3, LMO7, ADAMTSL5, KLF9, COL4A5, FLRT1, LMF1, CD14, COXFA4L2, ATP2B1, EPS8L2, CNNM1, FAM86B2, STARD9, CNTNAP1, CFAP300, ADM5, NT5E, ASAH1, AARS1, TXLNB, TNFRSF11B, ZFP36, MYO9A, LOC102724334, CKB, SUSD2, HLA-A, H2AC6, ACAP3, CSF1, SLC22A15, HOXC5, NFIL3, PPM1N, EMILIN2, PCDHGA2, GOLGA8A, ZNF154, TRPS1, PORCN, PCNX2, TBX2, ATP2B4, VAT1L, SRPX, PTGR2, PITPNC1, BIVM, IRX5, SRPK3, PPP1R14C, CYP26B1, PPM1H, THY1, GRIN3B, ACBD4, ANKFN1, PPP2R2C, NBPF14, IRAG1, TGFBR3L, FAM184B, ZIC1, SEMA6A, RGS11, CREG2, TSNAXIP1, KCNJ15, CIMAP1B, TCEANC, HPS5, MT-CO3, NBAS, CMTM4, CYGB, FCMR, LNX1, ATP9A, RNF32, CCDC78, ALX3, ABLIM3, AMPD3, MDM4, FMN1, SPRY1, CEP19, MYOF, FAM13C, ABCC3, KIF26B, CEBPB, SUGCT, EMILIN3, LIPC, TWIST1, EGR1, PCDHGA7, ZNF165, TBC1D32, BAALC, UNC5A, SLC2A3, ASPA, ST8SIA5, EGR2, ACOXL, HDAC5, CDK15, TPBG, ZKSCAN7, FOXL1, ABTB1, CPZ, HSD17B6, SLC35E2B, PPFIBP2, FAM167A, TWIST2, CDK19, IFFO1, ENPEP, TRPV2, DAAM2, COL15A1, EPSTI1, CFAP299, SLC7A8, EHBP1, LUM, STC1, CUEDC1, STMN2, CLIP2, APOL3, LRRC75B, SRGAP1, TBC1D8, EGR3, MMP19, PIGZ, CARF, SSC5D, MAP3K7CL, BDKRB2, FBLN1, AMT, HOXC11, LHPP, PROCA1, SFRP2, NECAB1, ENO4, RTP4, TGFBR3, WDR31, MTARC1, GCNA, ADH1B, EDNRB, ECHDC3, ZBTB20, SNX32, DRC1, CYP11A1, RAB3IL1, TENT5A, KIF17, ARHGEF25, PAPPA2, FYCO1, FRAS1, SLC22A23, SEMA4A, DOCK7, SNCB, UBA7, LRRN4CL, MRGPRF, TK2, VSTM2L, ROBO2, TMEM63A, FMO3, TRMT9B, MT-ATP6, PAMR1, MCF2L, INMT, TRAPPC6A, HOXB9, CTAGE4, SIX4, SLC27A5, SLC1A5, SYT15, IGIP, ZNF648, COL9A2, VPS37D, TMEM100, ARHGEF35, S100A1, TRIM66, ABCA2, ANKH, SKAP1, ADCY7, SLC27A3, ITPR3, RADIL, HECW1, GALNT16, DMPK, IFITM1, CPEB2, COL16A1, PTGER2, DCN, NRG2, CYP19A1, FMO2, TPD52L1, SERPING1, THRB, LEPR, ARHGAP26, MTURN, XG, CAMKK1, RNF182, ADCK2, GRTP1, SEMA3C, PTPN13, MT-ND4, STEAP3, INSYN1, MOB3C, MILR1, SMARCD3, MCMDC2, TMEM178A, PSMB9, HS3ST3B1, PHKG1, NID1, NTNG1, FAAH, C1orf21, UST, PCDHB16, RTL9, MAGI2, SEMA4C, MINDY1, MYZAP, ZSCAN18, RFX8, GRIA1, PLCD1, SYCP3, ADCY9, GLT8D2, PENK, CRYGS, ATM, FAM167B, CPNE7, ZNF558, LOXL3, RAD50, C16orf86, CD200, RGS17, PRDM8, SETDB2, CDON, ARID5B, DENND2C, UBALD2, SHOX2, ZNF467, ENTPD1, PLEKHA4, SH3BGR, NPTX2, PCDHGA3, RASGRP2, RMDN2, IFITM10, FMOD, RNH1, FN1, DNAAF3, TMEM268, TACR2, SLC12A8, TMTC1, ADAMTSL1, NPAS3, ENOX1, RRP12, SYP, SERPINF1, PLEC, BMP8A, JDP2, LYRM9, ASS1, NBPF8, SLFN5, HSD3B7, NBPF9, TYSND1, RGMA, SMKR1, FABP3, PID1, EPG5, CTSK, NR4A1, GALNT14, SLC7A5, FUZ, NTF3, KCNK2, COL6A1, DNAAF9, MYCBP2, SMIM3, ADPRHL1, RGS16, KLHDC1, ARSG, MANBA, FPR1, DMKN, NAB2, RETREG1, ULBP1, RHD, PLCD3, PCDHGA6, BATF3, IFT140, LAMB1, RCAN2, PCSK9, CDHR3, PIK3R1, BAG2, GJD3, C3orf18, CLBA1, PRUNE2, HOXC8, SEMA3B, ZNF366, SYNE3, FOXL2, NR1D1, C1RL, MPPE1, ADGRE5, UNC5B, ESPNL, NUMA1, NIM1K, FIGNL2, PPFIA2, TEP1, RPS6KA2, SH3PXD2A, RGL4, LARS1, MT-ND3, FMN2, DKK2, APC2, FJX1, PKD1, RAP1GAP2, CD109, TBC1D19, AQP1, DNAJC6, IZUMO4, DOCK11, FAM241B, LTBP4, NFAT5, PAX3, CMKLR1, SLC44A3, CA5B, PAN2, PIK3R2, RTN2, ARHGEF5, RGL3, CORIN, RNF227, COL8A2, MLPH, RRAGD, TLN2, FOXQ1, DPT, CLEC2A, SPRED2, DUSP10, TBX5, PDE4DIP, CLGN, GGT7, CNTN3, NCALD, CYP1B1, TNFSF12, REEP2, TNK2, VAV3, CIART, SOX18, PRPH2, GUCY1A2, SESN2, OVGP1, LTB4R, LY6E, MYO6, ZSCAN23, PCDHGB1, GOLGA6L9, IL17RC, NEO1, SH2B2, LRP1, HNMT, EPHB6, GPC6, VEGFA, ZNF667, ADGRB1, HGF, AGTR1, MFSD6, PDLIM2, DMGDH, MACROD2, ALDH6A1, ASPH, MSS51, HLA-B, CRABP2, BHMT2, COL5A2, DENND2B, CHPF, TNRC18, FAS, CLEC11A, NOP53, RASSF4, CCDC136, ADGRA2, CCDC13, EEPD1, TAF1, SYBU, MX2, SMIM14, BEST1, NOVA1, RAB17, ZNF404, GLRX, DYNC2H1, DPP4, FAIM2, SALL1, MR1, ZNF418, ANKRD29, POMC, GPSM2, ERRFI1, SQOR, PYROXD2, SFI1, IGDCC4, PHEX, POU6F1, ARL4D, TRIM2, PRKCA, PLAAT4, UBR2, TSPAN10, PARP6, IL3RA, TRPV3, DPYD, PATJ, BICC1, CAVIN4, IFIT2, SLC6A9, PARD6A, AK5, DLG3, ADAMTS13, ADIRF, PLIN2, CHST2, CCDC74B, DNAI3, HEY1, TMEM52, TEF, CLEC2B, PARP3, TMT1A, PRELP, SERGEF, EFCAB6, GPER1, SV2A, RAB33A, CPXM2, TP53I11, VPS13B, PARP10, GNG7, MFGE8, ALDOC, NENF, MYO1B, OSMR, XPC, ZNF395, HDDC2, SPTBN1, RHOQ, CCT6B, CYP39A1, FAM53A, ZNF385D, SLC46A3, TSC22D3, PLPP1, ARHGAP6, POLI, AR, SPACA6, SMIM10L2B, WNT9A, ESYT2, PDE8B, N4BP2L1, NAA80, FMNL1, NCAM1, MXI1, VLDLR, IQCH, ECM1, C5, SYTL2, PRSS12, ZP3, HSD17B8, ZFHX4, DACT3, SSBP2, GSN, UBL3, C3, CDCP1, ERMAP, OLFM2, SLC16A6, EPHX1, CYP27A1, KLF15, IFIT5, EML2, RUBCNL, ENPP5, TMEM53, ATRX, IL16, ATP6V1B1, DEPP1, HORMAD1, TRPC1, PEX7, CLYBL, ASPN, ERFE, PIGV, GPM6B, RCOR2, TUBGCP6, RNF24, P2RY11, TSHZ2, ADAP1, NPHP4, EBF3, APOD, KLF4, GEMIN8, SNAI2, ZNF333, DUSP5, ADAMTSL4, EYA2, MPZ, MAP6, IP6K3, PRKD1, CYBRD1, LIMCH1, CPS1, TNS3, PROS1, TANC2, SLC43A1, FAM110B, TMEM140, OBSL1, ZBTB47, SLC27A1, ROR2, HOXC10, ADM2, NBPF11, LYST, PTGIR, CYP7B1, TTLL3, EPDR1, GCK, TMEM47, ISG20, FGGY, LURAP1L, NTSR1, FAH, SDC2, TIMP1, KMT2A, ZNF214, ZBTB16, SLC14A1, PDZRN3, S100A4, PAQR5, CACNA2D3, AHR, KLRG1, COL10A1, LAMA4, MGMT, MYO7A, NFASC, NT5M, SLC16A7, PTGES, SLC17A7, ZNF197, ANKRD22, MAP2K5, VSTM4, PPP1R3F, BDKRB1, ZNF497, SHISA9, WIPI1, MSC, PLEKHH2, C1R, ANGPTL1, EMB, SCUBE2, ARHGEF4, ANK1, LOC105373989, EFS, ACE, CYS1, BMERB1, RASL10B, BTBD2, PER1, IFIT1, CHST15, ERICH2, PHLDA1, LYNX1, ATP10A, OPLAH, ABCA7, BCL2L11, CAMK2B, MMP17, LARP6, RSPH3, ADAMTS5, PHGDH, ST6GALNAC2, ALPK2, PEX12, ENPP2, C1S, SETBP1, ADAMTS14, SH3KBP1, CORO6, F8, CCDC170, HR, MT-CYB, STN1, GAS6, TOM1L1, PLEKHF1, ZNF493, MYO15B, RNF112, ANXA11, RSPO4, CD83, PECR, FOXD1, HOGA1, PHYHD1, CCN3, GLIS1, RFNG, LYPD3, YAP1, RENBP, KIAA0040, UBE2L6, RAB11FIP2, LPIN3, NIPAL3, C1QTNF1, KANK2, TMEM86B, DDIT3, B3GALT9, PJVK, LRRC37A3, KIF19, MOCOS, MT-ND1, THBS3, IL20RB, COL7A1, ARHGEF9, TMEM229B, LYPD6B, KIF6, ACSBG1, ZNF491, GRIK2, RAB37, STEAP4, IL17RD, DDR2, TCEA3, PPP1R3C, MAP3K5, AKAP13, FAM13A, ZNF655, EMP1, PNPLA7, SELENOP, TIGD6, COL21A1, H6PD, ABCA1, LENG9, PIWIL4, AHNAK2, PLAG1, TMEM116, CLEC12A, PCED1A, MPV17L, POR, F2RL3, ZFP28, N4BP3, ANKRD34A, EPRS1, RICTOR, PITX2, WHRN, HAND1, ATP6V0A1, DENND2D, DUSP4, RDH5, CALHM2, SLC35H1, DOK6, IRX2, DLX1, TAF1L, STAMBPL1, PABPC5, BCAS4, CRISPLD2, RTL5, REPS2, FOXP2, SHANK1, RSPH9, CD72, DZIP3, PCK2, RECK, SAXO4, KPRP, AHRR, METRN, LMO4, VDR, ASIC1, HIVEP2, SATB1, GSTM5, FZD1, H2BC21, GYG2, CHST1, TMEM67, CDK20, APLNR, SYT15B, AOX1, SCN1B, PRR16, FAM20C, DAPK2, GFPT2, SPEG, PIP5KL1, HSPB7, THNSL2, LONRF1, PPM1K, ICAM5, TM6SF2, DYNC2I1, BCL6, PTPRH, GSG1, BRSK1, SH3YL1, ITM2C, C14orf93, MDP1, PDGFRA, RPL3, MOK, CD7, ITPRIPL2, ATF4, PMM1, IGFBP5, DSP, CLIC2, GJA4, GHDC, CYTH3, AKR7A3, SNX33, ST3GAL5, VGLL3, GLUL, BMPR1A, INHBE, PRDM1, GLI4, CPT1C, PBX4, TBX4, ZDHHC1, PEX11G, MT-ND2, DNM1, LDHC, HIF1A, CXCR4, TRPC6, TMC8, ACRBP, ZHX3, NEURL2, LRRC2, MPP7, ZNF425, NAALADL1, CSTA, CLDN15, MFAP4, IL7, CBX7, CD36, CACNA1H, FZD7, AKAP19, SLIT2, PPL, APOL4, OMA1, STAT2, CRAT, STON1, MLLT3, ZNF568, PEMT, LRBA, CTAG2, MBP, BMPER, AK8, CASP1, PCDHGC3, B3GNT9, VASH1, RANBP3L, CHAC1, MELTF, PTPRU, ZNF239, GNG2, TMEM187, MTX3, PNMA8B, IL1R1, TMEM204, IGFBP2, DYNLT5, DBT, SPARCL1, YPEL3, CILP, FNDC11, FOXL2NB, NIBAN1, SLC5A3, ARSD, EVC, VAMP1, LRRC46, STON2, PAPPA, NKX6-1, TMEM132B, TAC1, SORT1, WFDC3, AK7, KAZALD1, ALDH3B1, HYCC1, ADAM32, ACSS3, FGF5, TLCD2, NUPR1, CDC14B, BKGD, REV3L, MAP9, KCNS2, NOTCH3, PGAP4, PRX, ABCA6, SEC14L5, GALNT15, SNX29, MYO1D, MAN2C1, PLPP7, OSBPL5, OFD1, ALPK1, CPM, CCDC191, TTLL7, CLCN6, KAT6B, PSD3, FAXDC2, CHADL, IRS2, MAN1C1, MAP1A, ANKRD65, HSPA12A, TPPP3, ADAM33, IQGAP1, GEM, NEK9, DNAH10, MARCHF10, CFAP69, ZCWPW2, SLC7A14, FBXL8, ABCA9, IL34, IRS1, COPZ2, ELFN1, CTF1, FOXF2, DDX60, ESYT3, KRT34, PCDHB9, PRKG1, HSPB3, SMIM29, NRXN2, F10, C12orf75, MT-ATP8, SLC11A1, ANKRD28, CCDC146, ACCS, BCAS3, BBS12, CLIP4, VWA8, CACNA1C, PCDHGB7, ERCC5, EPS8, LMOD1, HAND2, PCDHGA4, EHD3, NDRG1, KCNJ5, ACSS2, NFXL1, BEND6, PCDHGB2, GARNL3, SLC26A4, PPARGC1A, LMBRD1, PLPP3, RPS27, GPIHBP1, TMEM8B, EPHB3, KCNS3, SOCS2, ZNF439, CORO2B, APBB1IP, POPDC3, PCDHGA9, APLF, SIX5, OLFML2A, NR4A3, AASDH, CLHC1, AMY2B, EML6, TMEM129, ACY1, FBXO8, METTL25B, RGS9, FBLN7, CCDC8, GPR160, NPR3, RIN1, SYCE1, CYP4V2, DIAPH2, CCDC102B, CFB, ZNF397, FGFR1, HEYL, HOXC4, COL6A2, AKNAD1, ANKRD35, MST1R, MTCL3, ITGA10, CDKN2A, SEPTIN4, CDC42EP5, TRIM61, A2M, FKBP9, PINLYP, CCL26, MT-ND6, FAM228B, FTH1, RGMB, LYN, AP3B2, TNS1, HSBP1L1, ITGA1, PRKAA2, GALNT5, CPA3, SGCD, MKX, ARC, LNPK, COL6A3, PRRX1, ALKBH2, ADGRD1, ATP2A3, CYB5D2, RNF157, METRNL, SPG11, HOXB3, ARHGEF2, PRKG2, LAMA3, SEMA3E, BCL2, SORL1, CREB3L1, CHRD, DNAH1, BHLHE41, PAG1, EEIG1, PAX8, FBLN2, ZNF454, SSX2IP, HRNR, RCSD1, RIPK4, ITPKB, SRGAP3, KLHL35, TMEM158, TCF7, PRR5, RUNX3, NRROS, IRX3, RAB42, ACAD11, MISP3, ZNF501, HLX, TMEM238, CD68, TCP11L2, MT-ND5, FOSB, CHST7, EPHB1, RNF213, RARG, AKAP6, WFDC1, NOTCH2NLB, LY75, TAOK3, EZH1, CPAMD8, IGF2R, NBPF10, LOX, ZCCHC24, FMO5, KLHDC9, BAIAP2L2, COL5A3, ARNT2, ADAMTS4, CAPS, APCDD1, ZC3H13, TBX3, MT-CO1, LYPD5, SATB2, TMEM119, RNF144A, ITGA11, C20orf204, ZFP36L2, ASNS, KIFC2, TUT7, ANO3, AGBL3, KCNIP3, NBPF19, APPL2, GAS7, THBS2, TEAD3, SLC9A9, LGALS3BP, TRNP1, GALM, ST6GALNAC6, STK32A, LVRN, GRAMD2B, NPIPA1, ADD2, ABCB4, PPARA, TIMP2, HLCS, MZF1, EBF1, BOC, GAS1, MT-CO2, APOBEC3D, SPEF2, ARHGAP12, ASPNAT, TRIM35, ARHGAP25, LTK, VASN, CAPN3, C1QL3, PYGB, IKZF2, MID1IP1, CAPN14, MMP25, DRC10, PABIR3, CPQ, RHBDD1, SPRED1, PPP1R9A, TPCN1, GLI3, ALDH1L2, FGF1, GJC2, IL11RA, DCHS2, GREM2, ADGRE2, KRABD1, KCNN3, S1PR2, THBS4, ADAMTS2, SYT17, WDR45, DYNC1H1, SECTM1, B3GAT3, STARD5, SMIM19, TBX15, GSAP, CDKL3, EML5, HEXIM2, P2RX6, SLC1A4, GSE1, MIF4GD, SPTBN4, PCDHGA10, EVC2, MAP7, TNS2, ANKRD24, DLL4, SLC45A1, CDC14C, PTGFR, LOC102724560, NCOA2, HOMER2, MOXD1, ORAI3, TCEA2, ACSL5, PBX1, DLK2, INO80, KAT6A, PTGIS, INHBB, ZMYND10, CLTCL1, MME, MAN1A1, CMKLR2, AGAP1, CRYAB, STX1B, EN1, GDNF, CARD9, RABL2A, SEPTIN9, JPH2, CORO7, TMEM26, KCNMA1, MYO16, KRTAP1-5, CLXN, ZBTB41, PCCA, USP53, HOXB5, RAPGEF5, GTF2IRD2B, FNDC5, MRO, BCLAF3, SGCA, PXK, MCOLN2, QPRT, PALD1, CD82, PFKFB2, NEK1, PTP4A3, SPATA17, NBPF20, DNAI4, HACD4, EMX2, AZIN2, LRRC23, JMY, PDGFRB, CILP2, FAM20A, PDK4, TRANK1, ST8SIA1, TENM4, PCOLCE, FIBIN, TMT1B, IFT172, SLC25A45, RASSF5, PARP8, DIRAS1, FTL, SLIT3, PARP9, FAM227A, CTH, CUBN, PLEKHG1, NBR1, H1-0, KCNT2, PDPN, DENND2A, PLEKHH3, NR4A2, LRRK2, HOXC6, MYCN, LAMC1, PTK7, ZNF251, CPEB1, PRLR, TIMP4, DEAF1, FBXO41, STK32C, DUOX1, PEX5, KCNG1, MEGF10, THEMIS2, NID2, EREG, MACROH2A2, PC, EGFR, DNHD1, ZNFX1, MST1, SLC49A3, PCDHGA5, VPS13C, EDNRA, S100A5, RASL11B, TFAP2C, ZNF575, GSTM2, NTNG2, GAA, RNASEL, XDH, AKNA, SVIL, INSR, MACROD1, NBEA, C8orf88, ACAD10, ABHD14B, HTRA3, MYH9, CLEC3B, CDNF, EPHX2, LPAR1, MXRA8, NEK8, PTER, PCOLCE2, NXPH4, WDR35, TENM2, GADD45A, KIAA1614, ABTB2, RCBTB2, HTR7, CREBRF, TRIB3, NUDT12, ASB1, RTN4RL2, ACAP1, FLT3LG, SEPTIN1, BLTP1, XPNPEP2, ADM, TMEM273, MOSMO, BEAN1, SMOC1, SETX, SYNPO2, CPED1, SLC13A3, HAGHL, ZNF517, MICAL1, ITGBL1, IL21R, YPEL1, TMEM220, ITPKA, CXXC5, SLC1A2, ZNF516, TTC39A, DENND6B, SPEGNB, ACTMAP, DDIT4, LTBP1, DST, SCN9A, MAB21L1, PIERCE2, RHCE, CFHR1, SLC39A11, KIT, HFE, GTF2IRD2, MRC2, C10orf143, SLC67A1, GIPC3, CCM2L, PTPRS, WDR19, TNFRSF4, HIF3A, GRAMD1B, STXBP6, ZNF536, PTK2B, PAM, ZC3H6, VAMP4, CNIH3, KREMEN1, ADAMTS12, TNFSF10, APCDD1L, PRKN, SGIP1, BTG1, SYPL2, WDR81, AXIN2, CCDC57, RAPH1, TTC39B, TKFC, FREM1
